Paper: PMC7319999
Source: Rummagene, which extracts columns of genes from supplementary tables. Genes are given as human symbols even where the study used another organism, and not in the table's order.

Column: 41598_2020_Article_67393.nxml--Alterations
Caption: results obtained from a significantly larger database (n = 3,871)14, as summarized in Table **2**  Comparison of individual genetic alterations prevalence among our and reference cohort14PIK3CAERBB2FGFR1BRCA2BRAFEGFR
Genes (6): BRAF, BRCA2, EGFR, ERBB2, FGFR1, PIK3CA

Column: 41598_2020_Article_67393.nxml--ESCAT
Genes (13): AKT1, ARID1A, CDH1, ERBB2, ERBB3, ESR1, FGFR1, MDM2, MYC, PALB2, PIK3CA, PIK3R1, TP53
